Paper: PMC6921226
Gene lists read by software from the paper's tables and supplementary files (Rummagene). Names were converted to human gene symbols, whatever the organism studied; row order is not kept.

Column: mmc1.docx-0-Marker
Genes (13): CD86 SGK1 MRC1 CD163 IRF4 CCL22 EIF4B CD36 IRF1 FOXO1 CXCL10 TGM2 FCGR1A
